Paper: PMC11698710
Gene lists read by software from the paper's tables and supplementary files (Rummagene). Names were converted to human gene symbols, whatever the organism studied; row order is not kept.

Column: 262_2024_3923_MOESM1_ESM.docx-0-Antigen
Genes (11): B3GAT1, CD69, KLRC1, KLRC2, KLRF1, KLRK1, LAG3, NCAM1, NCR3, PTPRC, TIGIT
